Paper: PMC5457650
Source: Rummagene, which extracts columns of genes from supplementary tables. Genes are given as human symbols even where the study used another organism, and not in the table's order.

Column: 12967_2017_1227_MOESM1_ESM.docx-0-Cytokine; 12967_2017_Article_1227.nxml--Cytokine
Caption: Subsequently, comparisons were performed among the AIP-**1**  Additional file 1: Table S1. Comparison of cytokine levels in serum from: AIP-1, AIP-2, CP and PDAC patients
Genes (6): IL10, IL7, IL17A, IL6, CCL2, IL13
